Paper: PMC4819760
Source: Rummagene, which extracts columns of genes from supplementary tables. Genes are given as human symbols even where the study used another organism, and not in the table's order.

Column: jhg2015143x2.docx-0-Supplementary_table_2_Fifty-five_known_mutations_in_6_deafness_genes
Caption: Click here for additional data file
Genes (6): CDH23 KCNQ4 MYO15A OTOF SLC26A4 TMPRSS3

Column: jhg2015143x1.docx-0-Supplementary_table_1_Forty-six_mutations_in_13_common_deafness_genes
Caption: Click here for additional data file
Genes (8): CRYM EYA1 GJB2 KCNQ4 MYO7A POU3F4 SLC26A4 TECTA

Column: jhg2015143x3.docx-0-Supplementary_table_3_Gene_list_used_in_targeted_exon_sequencing_using_massively_parallel_DNA_sequencing_1
Caption: Click here for additional data file
Genes (56): CCDC50 CDH23 CEACAM16 CLDN14 COCH COL11A2 CRYM DIABLO DIAPH1 ESPN ESRRB EYA4 GIPC3 GJB2 GJB3 GJB6 GPSM2 GRHL2 GRXCR1 GSDME HGF ILDR1 KCNQ4 LHFPL5 LOXHD1 LRTOMT MARVELD2 MSRB3 MYH14 MYO15A MYO1A MYO3A MYO6 MYO7A OTOA OTOF PCDH15 PJVK POU3F4 POU4F3 PRPS1 PTPRQ RDX SERPINB6 SLC17A8 SLC26A4 SLC26A5 SMPX STRC TECTA TPRN TRIOBP USH1C USH2A WFS1 WHRN

Column: jhg2015143x3.docx-0-Supplementary_table_3_Gene_list_used_in_targeted_exon_sequencing_using_massively_parallel_DNA_sequencing_2
Caption: Click here for additional data file
Genes (41): CABP2 CCDC50 CLDN14 COCH CRYM DIABLO DIAPH1 ESPN EYA4 GPSM2 GRHL2 GRXCR1 GSDME HGF ILDR1 KCNQ4 LOXHD1 LRTOMT MARVELD2 MSRB3 MYH14 MYO15A MYO1A MYO3A OTOA OTOF PJVK POU3F4 POU4F3 PRPS1 PTPRQ RDX SLC17A8 SLC26A4 SLC26A5 SMPX STRC TJP2 TPRN TRIOBP USH2A

Column: jhg2015143a.nxml--Unnamed_1
Caption: by GJB2 mutations. Two patients had SNHL caused by SLC26A4 mutations, as shown in **Table 2**  Details of diagnosed casesGeneGJB2SLC26A4KCNQ4CDH23PTPRQMYO15ALOXHD1USH2AWSF1ACTG1
Genes (9): ACTG1 CDH23 GJB2 KCNQ4 LOXHD1 MYO15A PTPRQ SLC26A4 USH2A

Column: jhg2015143a.nxml--Unnamed_5
Caption: by GJB2 mutations. Two patients had SNHL caused by SLC26A4 mutations, as shown in **Table 2**  Details of diagnosed casesGeneGJB2SLC26A4KCNQ4CDH23PTPRQMYO15ALOXHD1USH2AWSF1ACTG1
Genes (10): ACTG1 CDH23 LOXHD1 MYO15A OTOF PTPRQ SLC26A4 TMPRSS3 USH2A WFS1

Column: jhg2015143a.nxml--Unnamed_6
Caption: by GJB2 mutations. Two patients had SNHL caused by SLC26A4 mutations, as shown in **Table 2**  Details of diagnosed casesGeneGJB2SLC26A4KCNQ4CDH23PTPRQMYO15ALOXHD1USH2AWSF1ACTG1
Genes (13): ACTG1 CDH23 GJB2 KCNQ4 LOXHD1 MYO15A MYO7A OTOF PTPRQ SLC26A4 TMPRSS3 USH2A WFS1
